Paper: PMC12094185 (part 2 of 4)
Gene lists read by software from the paper's tables and supplementary files (Rummagene). Names were converted to human gene symbols, whatever the organism studied; row order is not kept.

Column: jcb_202408042_tables2.xlsx-F-Datasets_vertebrates-HGNC_ID
Genes (1721): NUF2 LPCAT3 TAPT1 FLII YLPM1 GOSR1 RAB8A CPD SASS6 C10orf88 UNC5C POC1A AIP GTSE1 EMC4 SLC6A9 PFDN2 TOX3 STK4 PRRC2A MT-CO3 GPX4 PRKAA1 LMCD1 CDS2 LMO7 TDRD3 MAP2K1 SEMA6A CDK5 PDIA6 LMF2 TRIM62 TMEM160 NOTCH2 INVS ECD DOLPP1 TRA2A NUP205 CPNE3 PIGU PANX1 SEC16A PRKCSH CLGN PFDN5 RAB10 CEP41 NDUFA9 TLCD2 SPCS1 TP63 CCDC77 TUBGCP3 DCPH1 CEP44 RAB5B ATP6V0C PRKAR2A STXBP4 COPZ1 DDX54 SCYL1 FH NUP98 NCKAP1 SLC7A11 SAV1 DHX30 SMCR8 SIL1 AGFG1 PIP4K2B DCTN3 DERL1 NUP133 TOP2A ERC1 EPHA2 TSNAX MRTFA ISOC1 SPCS3 STX6 CEP63 FADS2 SEC22B AP3M1 CTNNB1 ACTR10 ERICH5 UBE2O SPATS2 CYB5B NSA2 SLC4A7 TMED2 SH3GLB1 NFRKB SNX4 CKAP4 PCGF1 TSFM SCAMP2 TMEM237 RPRD2 PIGS STIM2 TMEM51 TAF12 CCDC22 SEC24B TOLLIP BCR KIDINS220 VAMP7 PDIA4 DCTN2 GRAMD1A SUN1 SNX17 SEC11C SEL1L OGA AKT2 PPP1R13B TMEM41A APBB1 SPICE1 CEP192 CEP15 VCL CDC25C CPSF7 GPAT3 NVL SRA1 MTR EDC3 SLC35B4 DNMBP VAMP8 ASS1 TASOR MAP1LC3B COMMD4 UBR4 AKTIP TVP23B KLC2 RPN1 NDUFS2 APOL2 CSPP1 CIZ1 COPB2 ANKS6 SRSF10 ZC3H14 TMEM256 ATP2B1 DNAJB11 PHACTR4 PPP2R1A RBM15 CKAP2L MAPRE3 SPATS2L AKAP1 NT5C2 NDUFV1 SEC62 FZD6 RHOA RAE1 AHCYL1 MSH2 LZTS2 TBCEL ATP2C1 STX10 CEP152 NSUN2 SLC7A2 DCDC2 PEA15 CACNA1A IGF2R ORMDL3 CCDC92 SORBS1 TENM1 TJP1 SAMD8 NCOA2 IQSEC1 LATS2 NDE1 SLC30A6 SLC3A2 ARFIP1 SCAMP3 SDHA EFNB1 AMOT RABL3 FCHO2 SCD5 OSBP ODF2L VPS33A EBP TCHP VAT1 TAB1 SLC38A1 LRRC47 FNDC3A RAI14 NUDCD3 ERBIN DHRS7B SSBP1 FAM199X SNX3 SIGMAR1 EPS15 DIAPH3 RIOK1 KIF1A SMG5 FSD1 RCN1 SDHC TLCD1 CERS2 SYNRG ZDHHC20 UBE2J1 NPHP4 N4BP2 SLC12A2 SRBD1 TRIO NRBP1 CTNNAL1 SNX27 GOSR2 FLVCR1 TRIP11 SAR1A C19orf25 IQGAP1 VMP1 MMGT1 CTBP1 DNAJC16 CDKAL1 SMC2 PKP2 MAP9 NCBP3 PM20D2 COMMD3 TMEM245 REEP5 UQCRC1 BCAS3 HMGB2 TYMS GIGYF1 CAMSAP2 CNOT10 RAB35 RAB11FIP5 SPC24 RIMOC1 SEC23IP SH3GLB2 AKAP11 AP3D1 TBC1D31 ARID1B RPP38 RAB2A SRP72 SLC35B3 MCTS1 SEC24A KLC4 MIIP CEP55 CDCA3 UBIAD1 SLC5A3 RAB3IP DCTN5 SPATA2L PYCR2 GPS2 UNC45A BTF3L4 TEX264 ERLIN2 TMEM87A SCFD1 SDCBP SPATA18 DCTN4 PLOD1 BCOR KIAA1671 CLIP1 B9D2 TAP2 MAPK1IP1L HSPA12A TNPO1 NARS1 CFAP410 DNAAF2 ATP2A2 LRP2 DPY19L3 PRPF38B SLC37A4 GPR180 PPP1R9B HECTD1 HAUS2 SEC23A TROAP VWA8 MAP7 CPNE8 FA2H ZC3HAV1 CBL NDUFV2 RUSF1 FLOT2 CKB SHKBP1 NUP85 XPC CCT4 RGPD3 SACK1H CEP72 STX12 NIN RAB1A CNIH4 CHP1 F11R CHTOP ABCB10 NCK2 HAUS3 ADGRL2 PCDH7 PTAR1 PACSIN2 RHBDD2 TCTN3 CCDC61 SCLT1 B9D1 TM9SF3 RAB11B LCA5 GALK1 KMT2A RBSN SWAP70 PLP2 MOGS DVL3 MAGT1 DYNLT1 PLS1 KIF1B WASHC1 SPCS2 GTPBP1 MOCS2 MAP4K4 TRIM9 NUP58 NIPSNAP1 MOSPD2 GEN1 C2CD3 LRP8 HDAC3 AP4S1 HSPBP1 PDXDC1 HM13 YARS2 SLC9A1 TRIM26 NUP160 CAMSAP3 MARK3 SACK1B GPAA1 CCDC138 TNIK LRRC49 USP36 NCOR1 TRIP6 ECHDC1 DDX19B FZD5 NSDHL AP4E1 MLLT10 KLHL9 SPAG5 MTAP AGPAT1 VMA12 UNC5B SLC30A7 CNOT1 MESD UXT TIMM23B RNH1 EI24 CEP170B CLASP2 HAUS5 ATP13A1 JAG2 NAA10 CBARP TRIM2 POC5 PDZRN3 OCIAD1 RFT1 DSG2 DDX24 CDC50A DYNLL2 UGGT2 WLS VAMP3 TNIP1 UNC93B1 CC2D2A WDR41 ADCY9 TRAF7 NUMB TFIP11 BAG2 CTNND1 IFT74 CEP170 TBC1D5 AATF SVIL HSPA2 RTL9 ERO1B SPATA24 SCAMP1 PIBF1 URI1 AP2S1 CYFIP1 VIM LEMD3 UGT8 PDIA3 UPF1 ATP7A GSE1 UBXN4 LRRCC1 CCNB2 JPH1 TXLNA ARFIP2 SIRT2 CYP51A1 NMD3 PELO MASTL CSTPP1 ZDHHC5 FAM120A ROR2 UTRN GIGYF2 SLC11A2 NEK2 NCK1 BCL10 ZDBF2 FKBP2 TSR1 PWP2 CEP85L POMK TXNDC16 ZC2HC1A CEP89 MAPRE1 UFL1 CEP120 HBS1L ASCC2 PRRC2B SELENOF CACTIN C1QBP RUVBL1 LIMD1 KLC1 NACA CHMP7 RIOK2 RPN2 DPY19L1 ZMPSTE24 LYSMD3 YIF1A NBR1 INTS9 CTSB WASHC2A EMC2 HYOU1 ABHD12 RBFOX2 DAPK3 SNX9 STAM SLC29A1 PPP2R2B HCFC1 HAUS1 CENPH PALLD HAUS6 HGS TAF2 YEATS2 CYB5R3 ALDH3A2 HSDL2 ORMDL2 MPRIP MCM10 VPS50 RELA CEP20 ANO6 GPR108 USO1 SLC38A9 CDK16 NAV1 WAPL CEP43 LASP1 STX7 TMEM41B STIM1 RABEP1 NDUFA5 NUCB2 CAPZA1 CFAP97 SLC20A1 RAB23 FAM91A1 MTCH2 PIH1D1 PPP4C SEC23B PRPS2 NDUFS1 VPS51 KIF14 PHLDB3 TBL2 TMEM33 PDRG1 TXNDC9 CCDC14 CDK2 SDCCAG8 SLC25A12 IFT57 SNX19 DCLK1 LRP6 GORAB SMPD4 TPGS1 HMGN1 SKA1 FAM171A1 ST7 MAPRE2 TTLL5 STX18 SLC39A7 HMOX2 NDUFS3 SUN2 NEK1 NUS1 MPHOSPH9 MCAM ACSL3 STEAP3 HERC2 PALM CPVL EMC8 TM9SF2 GLUD2 CTSV KNSTRN KEAP1 RALGAPA1 HSPA1B PRRT3 EPN2 ARFGAP3 CHID1 RASSF8 LPP MOB2 KIAA1549 POR DNAJC3 CIP2A EXOC3 INA BCAP31 SSR1 SMG7 TMEM38B TMEM109 GGA3 COMMD2 ELF2 YIF1B CEP295 SAMD4B VRK2 CRK FMR1 PSMD7 GID8 PSMC4 ZSWIM8 CTTNBP2NL PRMT3 ZBTB21 LMNA MAPT TBL1XR1 VPS45 NR3C1 DSP WDCP TMF1 STAMBPL1 RBM12B LBR WDR3 DVL1 PSMG1 COPS3 AP2B1 NDC1 CCDC102A PRDX4 SLCO4A1 AHCY CERS1 TTC12 MOB4 RPGR CD99L2 SLC12A4 MBOAT7 EIF2AK3 GNAO1 PLEKHA1 PYGL PIGK MAP7D1 LARP1B AK2 BTF3 ERGIC3 PMPCB CEP104 PALD1 NUP153 PGRMC1 ITM2B EVC2 RAVER1 IPO5 DYNLT2B ELAC2 POFUT1 CDK4 HSP90AB1 PASK KIF23 GPX1 NUDCD2 PSMD4 HSPA8 PIN1 HSPA6 ASIC1 TTF2 PRC1 GPATCH1 GNB1 TCP1 EML4 AAK1 CACHD1 SURF4 DCLK2 ASPH DLG1 LPCAT1 CEP164 TUBB4B TMEM230 LRBA POLR2E NEBL SLC6A15 HLA-A ALG3 UGGT1 WASHC2C WDR81 TMEM120B PTPN12 ARHGAP1 SEC24C CEP19 VEZT DCP1B ANXA1 TMEM43 CETN2 LATS1 MANF POGLUT3 CCNA2 EMD FKBP8 BAIAP2 FAM161A AUP1 DEGS1 MARK2 FBXW11 SLC75A1 PAPOLG VANGL2 SPEN WASHC3 DPCD SEC13 CUL4B PLOD3 DGAT1 SDAD1 MIS18BP1 FAM219A ACTR3 LMAN1 SEC31A NUP107 MIB2 KLF12 R3HCC1L STK24 ADIPOR1 MGST1 ERO1A NSF EGLN1 MAP7D3 EMC1 DEPDC1B TMPO CCNB1 NUP35 SNAP47 HTATSF1 SIRT1 ESYT2 DYNC1H1 PEBP1 SLC6A6 CNTROB CC2D1A CSNK2A2 GKAP1 RAB18 TP53I11 SETD7 VANGL1 GORASP2 PDLIM5 PTDSS1 TTC4 YWHAH LIN7C SLC1A5 BLOC1S1 NXF1 CACYBP DYNC1LI1 NUFIP2 HACD2 TOGARAM1 IKBIP CXADR EMC7 ABCC1 CSNK1D ACTR1B DSC2 RPAP3 CRYBG3 SUPT16H IGF2BP2 LSR C1orf198 AKAP5 POC1B EPB41L1 SLC12A7 DNAJC10 REEP2 ASCC3 TTLL12 CCDC18 IFT27 FAM171A2 VARS1 GRIP1 MATR3 HAUS8 KIF2C P4HB SRP9 PCBP3 NDUFB4 ESYT1 FKBP4 SNX2 GPS1 SCYL3 INSR TJP2 COQ6 GOLGA3 WDR62 TUBA8 DCAF7 CLASP1 HSPH1 CCDC85C CNOT9 HSD17B4 CALM2 AP3B1 CEP83 FANCI CEP95 KIAA0319L CEP57L1 PDCL3 GAB1 DGKE USE1 SCYL2 STIL ARHGAP21 SEC11A NDUFA13 RFC5 PROSER3 SOAT1 RAB3GAP1 ELOVL1 PDS5B ADD3 FLOT1 KIZ ODF2 EFR3B PFDN6 PAK4 RTN3 SMG9 SUGP2 VPS33B CLCC1 PKMYT1 PSME1 PAFAH1B1 ALG9 ANKLE2 BRI3BP VCPIP1 SNAPIN PIK3R1 SQSTM1 NDEL1 POLR2A APC CCT3 MTPN OCLN MINPP1 TECR IFT54 WASHC4 PFDN4 KATNB1 LLGL1 CLPTM1L RAB7A TNRC6A NECAP2 ANLN PPIH PTK7 TMEM67 SNAP23 HSPA5 RASAL2 STOM KNL1 SH3RF1 ACADSB DRG2 NEK8 TMEM17 KIFAP3 ATP1A2 LRPAP1 SCN3A TRIM56 SLC35F2 IFT20 SNU13 TALDO1 TP53BP2 IRF5 BICD2 PDCD5 NME7 PTPN1 ACTR2 THEM6 NUP210 ANO10 TRIM37 KIAA1217 TMEM216 RER1 CNNM2 TUBGCP2 AASDHPPT GGA1 MLXIPL NDC80 CDC123 PODXL GARS1 PRKCI AIFM1 SECISBP2 REEP4 RBM8A CKAP5 STK3 EIF4ENIF1 COLGALT1 SEC63 EMSY NOL10 ANKRD17 ACTR1A TNRC6B ERAP2 TRIP12 SYAP1 SFT2D3 RAB31 LIMCH1 CAMLG KRTCAP2 CPAP ROR1 SLC39A14 YWHAE CUL1 KCTD12 TBC1D22B DICER1 LRIF1 CETN3 AP4B1 DDX23 DNAJB6 WASF2 RCOR3 SCD TAB2 DCTN6 SKA3 ATP6AP1 STAU1 TEX2 HMMR YKT6 CLTC ZNF598 JAGN1 NUP88 PPP6R3 COPE ZNF622 RPAP2 SSR3 NCOA5 AKIP1 GOPC LSM14B CCDC112 TP53 RELL1 ANKRD26 SPART YTHDF3 CLNS1A ALDH1B1 NOP58 SIPA1L3 KIF3A NUP50 RCOR1 GCC1 MYEF2 GPAT4 JUP SNX30 WDR11 VN1R5 PKP4 PPFIBP1 CARMIL1 TTC28 SRGAP2 TMEM161A RETREG1 TXLNG RPS6KA1 RRM2 CEP97 XIAP OSBPL11 TBK1 STX5 PTPN2 NENF TOR1AIP2 MAPK9 SCAMP4 EMC3 CLCN7 STUB1 NBEA TMED10 DDX47 WFS1 STX8 WDR6 TUBAL3 PPP6C CNPY3 PSMD14 POLR2C CCDC47 ESS2 NEURL4 MPZL1 CDCA2 NUDT19 FAAP20 LMBR1L OSBPL8 CEP135 PEF1 SAMHD1 ECH1 CEBPZ TUBB4A AP2A1 SRPRA PTDSS2 PREB PKN2 VBP1 NOP2 PHLDB2 TFG PLEKHG1 PSMC6 PDZD11 WDR77 SCRIB MGA PPP1CA POLR2M PPP1R21 OGT TMEM9 SSX2IP RABL6 PHIP MIF CASK ACBD3 ATP6V0A1 ANKRD52 DYNC1LI2 CNOT7 NETO2 YTHDC2 SH3D19 KIRREL1 TMX4 FAF2 LZTS3 WDR45 OBI1 TRIM13 DYNLRB1 TMX3 ANKDD1A GPC4 PPM1F MARVELD2 CKAP2 PLOD2 ANAPC1 ANK2 RFC2 STAM2 IDH3B FDXR CNTRL NPLOC4 RPF2 RIPK2 ABCE1 SLC7A5 BLZF1 VKORC1L1 FKBP10 EFNB2 SLTM IRS4 LUC7L2 MFAP3 TEX9 TMCO1 PDHA1 FKBP15 MAP1S DDOST APP VAPB PSMD2 PPP2CA SAP130 TCTN1 SLC38A2 LUZP1 CNOT11 STK26 DNAJC11 DYNC2I1 DDX56 VMA22 PPIB OS9 SENP2 DHRS7 LSG1 PSMC5 AAAS DNAJC7 LYN MCM2 CSNK1A1 XRN1 P3H1 DNAJA2 CDC37 MB21D2 SLC5A6 SRPK1 CEP85 HACL2 TMEM138 CCDC66 SLC39A10 ABCC5 SPATA2 ATP2B4 SIPA1L2 UBE2G2 SLC25A17 SLC1A4 APMAP MED29 BTRC PSMC3 MKS1 KIF7 NUBP2 ZNF318 TTC13 TMEM184C HSBP1 DDRGK1 CISD2 TMEM35B IARS2 SPTBN5 FBXO22 SLC6A8 SCARB1 DNAJC1 CNNM3 SERPINH1 ARHGEF18 SUGT1 ANP32A SRSF2 SLC30A1 PIGT NCLN SLC7A1 FTSJ1 PARD3 PRKRA SMAP2 ENTR1 KCNC4 CSRP2 TNRC6C CAMK2B PALS1 ARGLU1 GANAB EML1 DYNC2I2 DST CCT6A HIP1 CENPE PAK2 CALU LIN54 HAUS7 KDM1A ANAPC5 IBTK ATP11C GYS1 IPMK ETFB ENAH COMMD6 PPP2R2A P4HA1 SLC20A2 CLINT1 CCDC124 SLAIN2 MTDH BANF1 BAIAP2L1 ZC3H15 ATP1A1 ATP6AP2 LZIC TIGAR CRKL CEP76 ERLIN1 SEMA4C RBM20 TES RBMX DERL2 SMC3 ISCA1 EPHA7 TRPM7 SLC39A6 NKRF VAPA ARFGAP2 RALY LNPEP NPHP1 NAP1L1 INO80B CANX ATP6V1B1 NUP54 RAD50 COMMD8 NMT1 MIB1 GRM5 LTV1 NCKAP5L TOP2B TUBA1A EPHB4 TBC1D15 FSAF1 XPO7 GNL3 BNIP1 MLEC OCRL NOL11 ARHGEF2 CCT7 ALMS1 ITSN2 EPN1 CCT5 GAS2L3 NOLC1 BLM EPPK1 MTMR6 HSP90B1 CHPT1 NCKIPSD EBNA1BP2 CD99 KBTBD6 MMP15 NEDD1 NUP43 AGK ERP29 PFDN1 DNAAF10 APPL1 GPI FAM171B TTLL4 KDELR2 MAP7D2 MACO1 BSDC1 PDCD11 TCTN2 CDC20 NCS1 NEK4 FAM234A GBA2 TTC1 ATP6V1F CEP131 MGST3 TANC1 USP5 MTUS1 ILKAP MBOAT2 ARL6IP5 AP1B1 PIK3C2A CRTC3 GFPT1 KATNA1 HS1BP3 EBAG9 WRAP73 SGPL1 IPO8 NDRG1 COPB1 USP6NL SRPRB TBC1D2B SLC12A6 KIF2A RRM1 HSP90AA1 HINT1 CHD8 STX16 HMGCR CCZ1B SDF2L1 MSH6 RAB6A GSTK1 PCM1 MRE11 CAMK2D PGRMC2 ARRB2 TUBB2B DTNB STT3B GLMN USP54 CCSER2 LRRC59 NNT CCT2 CD2AP ARFGEF3 DHCR7 SLC1A3 PCNT FRS2 IPO11 LONP1 HMGN3 NIBAN2 TRIM36 TAP1 SACK1D OFD1 CNOT3 SELENOI CEP128 CAV1 CCT8 IFT46 SKA2 SLC30A5 AURKB CCDC57 ARPC3 WDR55 HSPA1L DAD1 TUBB COPS4 CNPY2 NIPSNAP2 COPG1 TOR1AIP1 ARCN1 TMED9 TOR1A NAA15 DDX3X EPB41L5 HYPK PRAF2 IRAK1 WDR20 CAPZA2 ITGA6 ATAD3A METTL3 ABTB3 ATP6V0A2 WDR33 ENO2 C1orf35 KANK2 NOTCH1 CSNK1E DLG5 NCAPD2 IPO7 PMS1 PHF21A SSRP1 TMX1 AAR2 HNRNPM RPGRIP1L EHBP1 DCTN1 PDLIM7 AURKA TBL3 TRA2B PDZD8 GOLT1B ARL2 LYPLAL1 HSD17B12 TBCE SLC33A1 IPO4 ZNF280C RAPGEF6 ABRACL LNPK ZNF326 PPP2R3C MAP2 PDCL BET1L BIRC6 ARL13B PLK4 NDUFS8 STRN4 PLK1 CCHCR1 CEMIP2 DYNLL1 CEP350 CAMSAP1 KIAA0586 VAMP2 AGTPBP1 TNFRSF10B PLD3 ADD1 SHC1 SIPA1L1 NAP1L4 DVL2 NCAPH PLEKHA5 TOP3B MYCBPAP GLOD4 GPR107 SLCO4C1 RCN2 ALG6 LRRC2 DNMT1 SH3KBP1 EXOC4 TRIM41 CYLD RTN4 TANK SHISA2 ITM2C GRB2 DNAJA1 BICD1 IFT81 YTHDF1 ANK3 NRBF2 AHI1 CSRP1 YES1 RPGRIP1 HACD3 CCDC134 TUBA1C ERLEC1 TBC1D19 COPA ARHGAP29 MICAL3 DBT RAB11FIP1 RINT1 NINL GLUD1 HSPA4 ARF5 FOXO3 STIP1 DHX35 YY1 DYNC1I2 BAG3 TXNDC5 MPP7 FNBP1 GOLGA5 ACOT9 SYNM YWHAG PYCR1 SLC19A1 FKBP3 PTPN13 KIAA0753 TARBP1 SMARCAD1 CARMIL2 PRKACA ANKRD28 MZT2A SLFN11 ETFA MARCKSL1 DNM2 TMEM222 RAD23B CCP110 TMEM209 PSMD1 NUP155 MIA3 TMTC3 ERGIC2 MYO9A FUBP3 HK1 HOOK3 RGPD1 SNX5 ABCD3 RTTN WDR83 PDCD4 TTK CSK CALR PLEKHA7 MPP1 DDX3Y USP22 PAWR C18orf32 FERMT2 SENP3 TMEM115 VAMP4 NOB1 CAD LCLAT1 NFATC3 ITGB1 MAGED1 VMA21 GPRC5A GPHRA PTGES3 HAUS4 KIFBP CARHSP1 BSN EMC6 NECTIN2 MED4 NUDC RHBDD3 SPC25 KTN1 SELENOH KIAA1328 TMEM214 IPO9 GARRE1 TMSB10 PRPS1 CAPN1 WASHC5 PDCD2L ADSL MIS18A DLGAP5 ADIPOR2 RAB9A IQCB1 CEP162 ATXN10 EMC10 ATG2B CCAR2 PUS1 COG3 IFT22 PPP6R1 BET1 ATP5MG ABLIM1 TRAM1 YTHDF2 SPRY4 GTF3C3 FBF1 TFRC CEP290

Column: jcb_202408042_tables2.xlsx-F-Datasets_vertebrates-Ensembl_gene_ID
Genes (1718): FZD5 SLAIN2 GAS2L3 C18orf32 DSC2 PRKACA NUP88 RAD23B PEF1 FAAP20 PTK7 MAP1S IFT27 DERL2 USE1 MOB2 DYNC2I1 CNOT9 ABCE1 ASCC2 CCDC47 SSX2IP CEP131 PSMC5 TRIM56 RBMX CLINT1 ACTR1B DLGAP5 PPP6R3 HSPA12A PLEKHA5 SLFN11 PKMYT1 POC1B SUGP2 ALDH1B1 ILKAP TJP1 PSMD4 DYNC2I2 RAB11FIP5 UNC93B1 SLC30A1 STK24 SPCS2 DPCD SRSF2 DLG1 SNX30 SSR3 SEC13 TP53BP2 PLEKHG1 GFPT1 SRA1 FCHO2 MANF DCTN4 TMEM230 GBA2 CENPH TANK CALU ASCC3 HINT1 TTLL12 GRAMD1A VN1R5 SPATS2 RPS6KA1 KIF3A AGFG1 CD99L2 SLC12A4 RIPK2 CXADR PAFAH1B1 VANGL1 SEC24A CEP164 MAP2 TBCEL USP36 CCDC102A ISCA1 CCDC92 TNIK CNTROB REEP5 NIBAN2 ANAPC1 LRBA CANX BANF1 SRPRA TMED10 EI24 TMX3 PALD1 SNU13 RPN1 OGT PHLDB3 BLM HAUS2 LTV1 REEP4 TRIP6 TM9SF2 NUP43 SUGT1 UGGT1 TAB2 PARD3 PIK3R1 BCAS3 PIP4K2B NEK8 CAMSAP3 PTPN1 CSNK2A2 TCHP YIF1B TBL3 RAB3GAP1 SLC6A9 TRIM62 USP6NL DDX3Y TP53I11 PPFIBP1 SRBD1 SMG9 CARMIL2 ARHGAP1 WDR83 RPGRIP1L CEP162 GEN1 NR3C1 RTN4 IFT74 SASS6 SYAP1 PIGT DNAJB6 SELENOI SURF4 CNOT1 PSMC6 PTDSS2 ATP5MG KIAA0319L LRPAP1 CAMSAP2 TUBGCP2 CCT8 RAB7A NRBF2 C1orf198 BCR SLC37A4 PHIP PRKRA SAR1A DNAJC1 IFT57 OS9 YLPM1 PDCD11 EFNB1 XIAP NIN BSDC1 CALR BLOC1S1 DNAJC7 MAGT1 NUP107 VKORC1L1 NOB1 LPCAT3 IRF5 ELF2 ROR1 KDM1A TSNAX TNRC6A GOLGA3 HACL2 DDX54 PGRMC2 DDX56 DCTN5 OFD1 TMEM138 CCDC66 MAP9 LNPEP STAU1 FAM219A PDIA6 PDIA3 HSPA4 POC1A RNH1 NACA TTLL4 CSPP1 NECTIN2 NUP210 CSNK1D DHRS7 GPS2 VPS33A TOX3 RBM15 NDC1 GPC4 SIPA1L2 SLC5A3 GLOD4 CEP85 ARCN1 OBI1 SKA1 PHACTR4 OSBPL8 INTS9 KIAA1328 TBC1D15 MYEF2 CSNK1A1 SKA2 YTHDF3 IFT46 NPHP1 PSMC3IP FKBP10 SECISBP2 RETREG1 ZNG1E BTF3 KRTCAP2 RAB2A SCYL2 SPATA24 SLC1A3 TP63 TMEM33 ARID1B NMD3 TRIM9 TUBB PANX1 TUBB2B GCC1 NPHP4 PPP6C HSPBP1 APPL1 MCM10 SMC3 CACYBP RAPGEF6 COMMD6 SELENOF SRP72 LBR CBL SNX27 GKAP1 CHD8 RUVBL1 FKBP8 CDC50A PDZD11 SORBS1 ZNF318 HAUS4 TRIM13 TNRC6C ADD3 TFRC MPP7 PYGL CCZ1B CC2D2A CKAP4 C10orf88 TBCE COMMD8 IQSEC1 SH3GLB1 SRPK1 RAB35 ACSL3 ITSN2 LMCD1 SEC22B MAP7 KIAA1217 ADIPOR1 HSPA6 STXBP4 HGS SPAG5 SMG5 ZC3HAV1 SLTM MCM2 GSTK1 SDF2L1 SEC62 TFG OSBPL11 SLC30A5 GNAO1 ARFGEF3 HMGN1 ZC2HC1A SLC5A6 FAM234A ZSWIM8 NDUFV1 HSP90AA1 PDZRN3 PLK4 GLMN USP54 ATP11C SUPT16H ANKRD52 RBM12B WDR33 CCT7 AP4E1 NFATC3 KIF2C SLC20A1 RTL9 GOSR1 WFS1 HSPA8 STX7 RCN1 COPG1 SLC1A4 SLC1A5 SH3KBP1 GORAB CYLD CIZ1 ABRACL YTHDF2 PIH1D1 HAUS7 TBL1XR1 MLXIPL ASIC1 TMED2 PFDN2 IGF2BP2 PLEKHA1 HSBP1 RABL3 HAUS3 AKTIP ACTR2 EFR3B CAD AP4B1 CTNND1 STRN4 CUL1 CCDC85C SPICE1 BIRC6 C1orf35 WASF2 BCAP31 CCNA2 VAT1 NUP54 NSF DHX35 CPVL MIS18BP1 ANO6 CDCA3 PPP4C SNX17 TRIO SCRIB SNAPIN CTTNBP2NL IFT22 NFRKB KMT2A RTTN AGPAT1 MRTFA ZC3H14 DEGS1 PLP2 ACTR1A AIFM1 CCT2 GTF3C3 TXNDC9 PRMT3 SLC7A11 DDRGK1 ANKRD28 TOLLIP ATP1A2 FLOT2 TAB1 ADCY9 GRIP1 CEP97 STK26 NUBP2 UBE2O ATP7A IPO5 HNRNPM RRM2 CEP43 ECD IFT81 SUN2 CDC123 EMC10 RCN2 PTPN2 CNIH4 DVL2 DYNC1H1 KCNC4 DNMBP WRAP73 GIGYF2 PSMC3 SLC39A7 NUCB2 PDCD2L DST N4BP2 HBS1L NSA2 MINPP1 HYPK WAPL DCLK2 SCAMP4 FANCI RGPD3 NRBP1 PAK4 PFDN5 CRYBG3 NSUN2 SCD5 UNC45A ERLIN1 TALDO1 C1QBP JAG2 PALLD RAB18 GAB1 MTCH2 CEP44 VAPB LYSMD3 LMO7 RAB3IP PKN2 SPC24 HAUS6 RIOK1 ANKS6 TMSB10 RER1 WDR62 XPO7 MPHOSPH9 HAUS1 PPP2R2A YES1 STX8 IPO11 CTSB ABCD3 CRK PSMC4 CAPZA2 NUP205 RIMOC1 ELAC2 LCA5 ANAPC5 SDCBP CDK2 TAPT1 SNX9 TAP1 B9D1 SOAT1 CCDC14 CEP192 USP5 DRG2 NUDT19 KIF7 HIP1 IPMK YKT6 GNB1 PODXL TENM1 ARHGEF2 DYNC1LI1 PRRT3 RFC2 MLLT10 IPO7 JUP TMEM67 LZTS2 YY1 TRA2B CEP57L1 UGT8 PHLDB2 NAV1 VMA21 CEP55 FMR1 SLC35B3 MTUS1 NAA10 CD99 KNSTRN PRDX4 PPIB CPAP RAB11FIP1 SUN1 MB21D2 SPATA2L SLC6A8 SQSTM1 SIRT1 MZT2A DYNLL1 PRRC2B LATS1 AGTPBP1 CLPTM1L MBOAT2 CCDC138 SRPRB HACD2 EMC3 ATP6V0C CCNB1 PIGS PRKCI SLC9A1 ENTR1 SLC39A14 TTK GORASP2 ATP2A2 CNNM3 NCOA2 TPGS1 SEC23A TMEM216 YIF1A SMPD4 DNAJC3 ACTR10 MAP1LC3B SERPINH1 CERS1 LUZP1 KLC1 CEP63 MACO1 UGGT2 NUS1 ABHD12 CEP41 CKB NDUFB4 CDS2 RPGR ARL2 CEP104 TMEM245 TMEM41B CHP1 DAPK3 FNBP1 TMEM17 SLC7A5 ARRB2 PM20D2 DDX23 TTC13 CPSF7 HDAC3 ZC3H15 ERICH5 PALM CERS2 FDXR NEK2 BICD2 APBB1 ZNF598 SRGAP2 YEATS2 DNM2 PSMD14 CEP72 MAP4K4 PIGU ANLN CYB5R3 CKAP5 CTBP1 ERAP2 METTL3 HMGCR KIF1B LRP8 FAM171B ATP2B1 HSPH1 AASDHPPT SSR1 NEK4 EMC6 TTC12 CEP120 ANKRD17 EPHA7 EIF4ENIF1 RRM1 FAM91A1 AAAS CASK HOOK3 POMK PCDH7 RAB23 SCAMP1 LRRCC1 CNPY2 STX10 KATNA1 NDEL1 PLK1 YTHDF1 TRIP11 SDAD1 SEC24C EVC2 NARS1 NUP98 MGST3 PPP1R21 AUP1 PRC1 GRB2 BET1L PTPN13 PPP6R1 CEP83 ORMDL3 FSD1 NDUFA9 FKBP4 BTRC PEA15 EHBP1 ARHGEF18 VCPIP1 EMSY CCT6A SKA3 WASHC3 DNAJC16 VMA22 NEK1 TNIP1 ECHDC1 DNAJC11 CCP110 EBNA1BP2 ANK2 LPP LMAN1 EPN2 HAUS8 CISD2 NCKAP1 EBP RELL1 TBC1D22B ERBIN PCM1 FBF1 NMT1 PLOD3 CDKAL1 TMEM38B SNX2 MESD ARL6IP5 PASK SIGMAR1 PDIA4 WLS PACSIN2 CLIP1 YWHAH MATR3 CEBPZ TRPM7 PDZD8 CCT3 SEC31A LZTS3 MED4 PDLIM5 CYB5B VMA12 CLCC1 TXNDC5 SIRT2 MIS18A GARRE1 CCNB2 GPI NETO2 NUDCD2 COQ6 FAM171A1 ZNF326 TTF2 GRM5 DNASE1L1 CUL4B PFDN4 AK2 FTSJ1 NDUFS2 KANK2 GSE1 TRIM36 LEMD3 TEX2 LRP6 HSD17B12 TEX264 FSAF1 PYCR1 PRPS2 ATP6V0A1 DHX30 CLNS1A MIIP TBC1D31 TOR1A RGPD1 PLS1 NVL GLUD1 RTN3 ALG3 ZDHHC5 VWA8 ALG9 IQCB1 NUP85 PKP2 KIFAP3 TDRD3 NOTCH1 ST7 ARFGAP2 NBEA NUFIP2 TASOR CSNK1E TTC1 ATXN10 TRA2A CDC20 BSN POGLUT3 ASPH DCDC2 MAPRE2 SAP130 CACNA1A ATP6V1F RAB9A LRRC59 TAP2 CPD KIFBP INVS USP22 VAMP8 CHID1 TSR1 PTDSS1 KEAP1 GPS1 CCSER2 SDHA CENPE VRK2 DYNLRB1 HCFC1 STEAP3 FOXO3 TBK1 CEMIP2 SEC11A DDX3X GALK1 ACBD3 VCL TNPO1 TUBAL3 MTAP SEC23IP RIOK2 MAP7D3 MTDH ALG6 AP2B1 MAPK9 NUP133 JPH1 PDCL TLCD2 KIAA1549 PFDN6 UBE2J1 UBR4 ERGIC2 TMEM222 IRAK1 HM13 UNC5B ABCB10 SAV1 SH3D19 PLOD2 CSTPP1 LYN AP3D1 STIM2 DNMT1 ERLEC1 MICAL3 WDR55 SDCCAG8 MTR CPNE8 CEP76 VAMP2 FAF2 RCOR1 DDX19B LSM14B HMOX2 MLEC SYNRG ACOT9 CAPN1 NAP1L4 LUC7L2 WASHC2C PRKCSH MAP7D1 VARS1 MASTL TMEM109 AIP EMC8 PAPOLG SLC4A7 SLC38A9 UFL1 USO1 SNX3 MAPK1IP1L DNAAF10 TMEM160 LARP1B FRS2 CNOT3 EFNB2 NOTCH2 NNT GID8 MPZL1 POC5 DAD1 BICD1 ADD1 RHOA AKIP1 FERMT2 CDC25C NIPSNAP1 DYNLT1 CAMK2D SCFD1 MOB4 EBAG9 TTC28 GPATCH1 CCAR2 ATP6V0A2 FKBP3 DDX47 DCTN6 LYPLAL1 SH3GLB2 SLC39A6 VPS51 CEP20 STIL PTPN12 HLA-A DNAJC10 SNAP47 WDR77 ATP6V1B1 FAM120A KIRREL1 ATG2B NUP160 NENF SLC3A2 NCBP3 PPP2CA CTNNB1 EPHA2 KLC2 MAPRE3 PRRC2A IBTK CDK5 RAI14 CEP350 FBXW11 MMP15 ATAD3A RINT1 RPF2 RBSN LIN54 TMTC3 NUP155 STX18 NOL10 ASS1 DGKE CSK FAM199X AP4S1 MCAM MTPN EML4 SMARCAD1 MARK2 PROSER3 NDE1 TM9SF3 MGST1 GIGYF1 SAMD4B MBOAT7 KBTBD6 TXLNG TMCO1 RHBDD3 SLC30A6 MPRIP TRIP12 SLC7A2 AHCYL1 WDR6 NOP2 MOGS COPE STK4 CEP85L CYFIP1 CAMK2B DYNC1LI2 RUSF1 EMC4 EDC3 PPP1R9B HMMR CEP128 TOR1AIP1 SCYL1 PLEKHA7 NDUFS3 SIPA1L1 EPB41L1 COMMD2 PDS5B BCOR PDXDC1 TAF2 PIK3C2A DCTN1 SHISA2 SPCS1 EIF2AK3 COPS3 MIB2 SLC33A1 EML1 DBT GPR108 UBE2G2 STIP1 GTPBP1 VANGL2 RAB1A SMAP2 PSMD1 SEC23B PAK2 POFUT1 NBR1 ARPC3 PPP2R1A ZDHHC20 TMEM87A SPEN NCK1 ERO1A MPP1 LNPK WASHC2A CKAP2 TES CCHCR1 GPX1 LCLAT1 MAGED1 RFC5 TMEM51 LRRC2 SCN3A DGAT1 TECR IRS4 TYMS PLOD1 SGPL1 IFT20 SCYL3 FLVCR1 AKAP11 RELA EPS15 CNOT7 TIGAR ATP2B4 ISOC1 LZIC KNL1 HSD17B4 ORMDL2 PCBP3 CEP15 CALM2 RALGAPA1 FBXO22 PTGES3 ADIPOR2 DSG2 SLC39A10 ARFGAP3 FAM161A MFAP3 IGF2R MYO9A STX16 CEP290 CEP152 POLR2M RBM8A APOL2 ANO10 TROAP TUBGCP3 CDC37 CNPY3 TXNDC16 DCLK1 NPLOC4 OCIAD1 APMAP SLCO4A1 NCS1 KIZ TCTN1 SEMA3B MARK3 CARHSP1 NKRF STIM1 IQGAP1 ACTR3 DCTN2 KLF12 NEURL4 NEBL TSFM DDOST KIF1A MMGT1 NDRG1 SHKBP1 CCDC57 MARCKSL1 NUMB TVP23B ATP13A1 ERO1B PWP2 INSR DCPH1 COPB1 TBL2 NECAP2 SH3RF1 RABL6 SLCO4C1 DLG5 PKP4 SPRY4 MIA3 VEZT CAV1 WDCP CACTIN RALY SLC11A2 MSH6 POLR2C ARFIP1 STOM SIPA1L3 NOLC1 HSPA2 UPF1 TMEM237 TOP2A KCTD12 TUBA1C CLASP2 VAMP4 CCDC112 NAA15 BAIAP2 ETFB BRI3BP PDLIM7 PMS1 WDR3 STT3B DDX24 NIPSNAP2 NCAPH MTMR6 SAMD8 EXOC3 TRAF7 SLC35F2 LATS2 CHTOP TBC1D2B CCDC134 WDR41 GOLT1B P3H1 TOP3B ABCC1 FZD6 SLC75A1 LONP1 LMBR1L R3HCC1L CFAP97 TIMM23B ROR2 TMED9 PSMG1 NCAPD2 DCP1B EGLN1 ATP6AP2 SCD CCDC18 LRRC47 CNOT11 SCARB1 DHCR7 EPN1 DNAAF2 ERLIN2 ESS2 LMNA PUS1 SRSF10 PPP1R13B HAUS5 SLC38A1 REEP2 ZBTB21 CCT5 AURKA TRIM26 TMX4 KTN1 UNC5C PRAF2 PIN1 PTAR1 NUDC PPP2R2B VAMP3 ERC1 FUBP3 KIDINS220 NDUFS1 TBC1D19 WASHC5 CNNM2 OCRL PDCL3 ZNF280C DIAPH3 CCDC61 COPB2 NSDHL CEP295 PDRG1 SLC25A17 AURKB SLC30A7 SCAMP2 HMGN3 SEC16A RPGRIP1 HSP90B1 PDCD4 NUP35 TRAM1 ARFIP2 AP2A1 MRE11 PSME1 TCTN2 TOR1AIP2 NCKAP5L ARL13B CSRP2 KIAA1671 TNFRSF10B CC2D1A ANXA1 DSP TLCD1 GOSR2 YARS2 SAMHD1 TMEM41A CHMP7 OSBP HSPA1L PCNT SLC20A2 PPIH PLD3 SWAP70 CTNNAL1 ATP2C1 FKBP2 NDUFA5 TP53 TMPO STAMBPL1 TTLL5 SLC35B4 WDR20 TMEM184C GPR107 SLC19A1 PFDN1 HACD3 RAVER1 SHC1 THEM6 BET1 CRKL ARGLU1 CBARP ANP32A LLGL1 SEMA4C TFIP11 RBFOX2 ZMPSTE24 NUF2 KLHL9 RASSF8 COPZ1 CEP19 RAB11B LIMCH1 AMOT CKAP2L SMG7 NDUFS8 POR POLR2E CIP2A ODF2L INO80B MARVELD2 FLII JAGN1 VAMP7 LSG1 EMC1 CEP95 GOLGA5 PRKAA1 NUP50 SCAMP3 NOL11 CETN3 AHCY SPATA18 TANC1 IPO8 TMX1 MOCS2 KIF23 EMC2 KLC4 AP3B1 ITM2C TMEM161A CEP135 SSRP1 PSMD7 HECTD1 RPRD2 SPTBN5 CFAP410 ADGRL2 VMP1 DYNLL2 NXF1 IARS2 DVL1 MAPT HSDL2 RPP38 SEC63 CEP89 TBC1D5 B9D2 BNIP1 ANK3 SNAP23 KIAA0586 ITM2B CNTRL ECH1 SPATA2 MAP2K1 IPO4 WDR11 LPCAT1 DNAJB11 LSR PELO URI1 DTNB DNAJA1 LRIF1 GPR180 GPAT3 RHBDD2 MSH2 F11R NCLN EMD STX12 GPHRA ALMS1 SACK1B TUBA8 CD2AP SLC7A1 BCL10 NINL TUBA1A HSPA1B NT5C2 SSBP1 NDC80 ERGIC3 ARHGAP21 RCOR3 NUP58 UTRN ABLIM1 GYS1 TMEM9 INA SDHC VIM ITGB1 TMEM115 DERL1 LRP2 ANKDD1A ARHGAP29 EXOC4 ANKLE2 XPC WDR45 FLOT1 SYNM XRN1 RAB10 PIBF1 C19orf25 BAG3 SLC29A1 SNX19 CLTC SNX5 AP1B1 SPCS3 GOPC TNRC6B DCAF7 TCP1 DCTN3 AKAP1 KIAA0753 CCT4 GLUD2 SEMA6A NCK2 GPAT4 KIF14 VPS50 ENO2 GPAA1 PRKAR2A STX5 SLC6A15 DOLPP1 UBIAD1 AATF TCTN3 SACK1H VBP1 IPO9 EPHB4 TAF12 FNDC3A P4HB C2CD3 DICER1 HYOU1 LIN7C MAPRE1 AAK1 DPY19L1 YWHAE RPAP3 TXLNA WASHC4 EPPK1 HTATSF1 SEC24B TMEM43 LASP1 SACK1D TTC4 SPC25 HMGB2 NCOA5 AP2S1 CLASP1 TUBB4B DYNLT2B PCGF1 TRIM37 NDUFA13 ATP6AP1 SLC12A7 TMEM209 TRIM2 CSRP1 HSPA5 EPB41L5 STUB1 LMF2 AP3M1 YTHDC2 FAM171A2 SENP2 NDUFV2 COPS4 SEC11C LIMD1 GANAB ENAH RAE1 CETN2 ATP1A1 RAB5B CNOT10 PAWR PPP2R3C NCOR1 MCTS1 ADSL ETFA MOSPD2 BAG2 STX6 PALS1 TMEM256 NOP58 DHRS7B DPY19L3 MKS1 ABCC5 AKT2 IKBIP HS1BP3 RBM20 NEDD1 SRP9 PYCR2 SETD7 TEX9 CLCN7 TUBB4A PSMD2 PRPF38B UQCRC1 AGK SELENOH DEPDC1B CAMLG IDH3B TRIM41 PEBP1 SLC6A6 MAP7D2 DNAJA2 NME7 DVL3 ERP29 RPN2 SCLT1 DYNC1I2 SLC12A6 NUP153 RAB8A GTSE1 GGA1 ODF2 SPART RAD50 MYCBPAP TMEM214 ARF5 SVIL GARS1 OCLN PMPCB CCDC77 CDK16 VAPA SNX4 RASAL2 SMC2 STAM2 TMEM120B SLC12A2 ALDH3A2 ESYT1 VPS45 ACADSB PDHA1 ITGA6 TJP2 PREB FKBP15 BTF3L4 SENP3 MGA RABEP1 STK3 SLC38A2 CEP170 BLZF1 PDCD5 MIB1 EMC7 PIGK CRTC3 TARBP1 ZDBF2 TOP2B CPNE3 FA2H COMMD4 ZNF622 UXT CHPT1 RAB31 PRPS1 CEP170B STAM PGRMC1 P4HA1 LRRC49 UBXN4 NCKIPSD SFT2D3 RPAP2 CLGN MED29 ESYT2 GPX4 SIL1 CACHD1 OGA PHF21A CYP51A1 KATNB1 TMEM35B ABTB3 SPATS2L IFT54 CCDC124 PPM1F YWHAG CDCA2 CTSV NUDCD3 BAIAP2L1 GPRC5A FADS2 GGA3 COLGALT1 SLC25A12 GNL3 WDR81 COPA COMMD3 NAP1L1 CAPZA1 SMCR8 TMF1 CARMIL1 AHI1 FH TOGARAM1 RFT1 APP RAB6A KIF2A VPS33B ELOVL1 CCDC22 SEL1L HSP90AB1 COG3 HERC2 CAMSAP1 ANKRD26 HK1 WASHC1 AAR2 PPP1CA

Column: jcb_202408042_tables2.xlsx-F-Datasets_vertebrates-Human_Name_1; jcb_202408042_tables2.xlsx-F-Datasets_vertebrates-HGNC_ID_1; jcb_202408042_tables2.xlsx-F-Datasets_vertebrates-Ensembl_gene_ID_1
Genes (201): PGAM5 DEPDC1 CEP170 CAPZA1 HAUS3 UBA52 TUBA4B TEDC1 MAP7D1 TTLL5 BICD2 MARCHF7 ZBTB21 SSX2IP KIAA0753 TIMM8A DYNC1H1 SLMAP MYCBP2 CYLD TRAFD1 TRIM52 SAXO6 AKAP9 PRC1 MIB1 CEP97 PRKAR2A LMNB2 CEP295 CCDC18 KIAA0586 ETFA SAV1 CCDC15 EXOC7 CPAP IFT74 TIMM10B CEP350 NEK2 VCP HSPA2 LYST MKI67 TUBGCP2 NAP1L1 POC1A CDK5RAP2 HMMR KIF2C C2CD3 CIBAR1 CALM2 TUBA8 CLASP1 PPP2R3C TTC8 FLII KIAA1328 DNAJA3 CEP70 HAUS1 CENPE HADHA PCM1 SDCCAG8 HAUS8 EPB41 KIFC1 CEP112 OFD1 PIBF1 NPM1 CDK1 CHPF NIN YWHAQ SPICE1 KIF7 SSBP1 SETDB1 CEP41 PSMD11 CCDC14 ACOT8 RACGAP1 DCTN2 CKAP4 RASAL3 ODF2 LRRCC1 TPX2 DNAJC13 UBAP2L PAFAH1B1 ATP5F1A LACTB HAUS2 MMP9 TUBD1 HSPA8 YWHAE TBC1D31 PSMD2 CCDC61 TPTE ACAP1 TUBGCP4 LDHA CLASP2 CEP78 CCDC66 GCC1 AQP2 ALMS1 FAM184A COPS4 CCDC77 CCP110 AKNA CEP44 CEP76 HOOK3 CEP162 SPRYD3 BBS2 KIF23 DYNC1LI1 CEP131 LONP1 DGKD AACS ACTR1A MAP2 LRPPRC CETN2 WDR37 KIF18A USP9X CEP290 CEP20 AHI1 PRKACB PPP2R3B WDR90 DYNC1I2 MPHOSPH9 POC1B CEP120 PCNT TRAF3IP3 CEP15 KIF14 CUL3 BBS9 CEP57 CEP250 HAUS4 YEATS2 RAE1 CEP85L CEP89 PFKP WDR47 CBY1 CEP135 PPFIBP1 IMMT DCTN1 TUBB3 POC5 ATP5F1C CEP95 HADHB FCHSD1 TUBB6 ACLY TUBG1 BBS4 CEP43 EDC4 HERC2 CEP192 CCDC177 HAUS6 ACAD11 CEP128 CNTRL UBC ZBTB34 NUF2 DCTN4 STRN3 TRIM37 BBS7 BTBD1 DZIP1 TUBGCP3 RBM14 CAPZB

Column: jcb_202408042_tables2.xlsx-F-Datasets_vertebrates-Human_Name_2
Genes (658): RGPD8 CEP97 PELP1 GEN1 NCOR1 PRPF38A UNK CDKN2A VPS37A YTHDC2 TACC3 POLR2C SLC4A7 FLII TAF4 FIBP PPP5C NDE1 MTPN PCGF6 SYNJ2 ODF2 BIRC6 RBM4 FAM184A CEP112 CDR2 NR2C1 ZNF106 RAVER1 ANKS3 AGO2 CDC20 DDX54 HSPA4L FUBP3 PRDM2 PDZRN3 FHIP2A SYNM UBR5 CCDC92 DNAJC7 UBR4 KIF14 TTK TAF5 LRRCC1 CNOT11 HIGD1A EPB41L5 RINT1 CISD2 GPATCH1 SENP1 TRIM27 CCP110 PLEKHA7 RREB1 MACO1 URI1 SNX19 LZTS2 NUP160 MTMR4 SENP2 TSHZ3 SEC16A MAPK6 KATNA1 RRM2 E2F6 KIAA0586 CABLES1 TASOR STRIP1 PPP6R2 BBS7 ZC3H7A IFFO1 CNOT1 GATAD2A VANGL1 CCDC88A PRKAR1B DVL2 ATF7IP IQCC GORASP2 TTF2 CENPC PUM2 IFFO2 XPO5 NEK1 VANGL2 CEP41 PPP2R3A PIK3R1 OSBPL3 NIN TBC1D31 PRPF3 USP54 SCAPER MED1 SUPT6H MED23 KIF2C TNRC6B SFI1 NFRKB CCNB2 KCNB2 PIBF1 OFD1 TOP3B FAM120A ST7 MCM10 PIK3C2B NCOA6 ODF2L LIN54 STRN3 KIZ CSTF2T PDZD11 ZNF217 SPATS2 CCDC66 PAN2 TBK1 CCHCR1 MED4 CEP192 SIPA1L2 MYO5C YLPM1 SPICE1 CCNB1 POC1A BBX CCT2 RALGAPA1 EYA4 LCA5 MBIP AQR RBL1 RBBP6 SCLT1 CLASP1 NAV1 SPC25 LUZP1 PIK3C2A PATJ VPS53 PKP4 FOXK1 RPAP2 CEP20 ALG13 GOPC ZEB2 TDRD3 POM121 RPAP3 C1orf35 TFAM ANKRD28 NUP37 SEC24C MAP7D3 HMMR IFT22 ALDH9A1 RRP8 ARHGEF7 TBC1D17 TAB1 RBM20 KIFBP CEP104 POLR2B CREBBP TBC1D5 CCSER2 ENTR1 CYLD MIS18BP1 KIF20A PAWR DYNC1LI1 CKAP2 KIAA1328 CHD1 ANKRD52 TRIM26 CPAP CEP57 GIT2 ZNF830 GGA1 NYNRIN XAB2 SUGT1 TCF20 STXBP4 TRIP6 KANSL3 TRIM41 LRRFIP2 UBE2L3 ALMS1 CNOT2 TRPS1 FLOT1 PRPF18 CCDC14 DLG5 BTF3L4 CENPH KIAA0753 TRIM24 AKAP11 SSX2IP GPHRA COMMD3 BTF3 PLEKHH2 CEP89 RNPEP NFATC3 MCTS1 FBRS DIAPH3 HAUS4 GTSE1 PLEKHA5 UGGT1 VPS52 TSG101 ADGRL2 TBC1D2B N4BP2 C2CD3 EP400 IFT74 HAUS5 WDR6 IFT81 RPGRIP1L NUDCD3 HDAC3 NUDC CEP164 DSG2 E2F5 TAB2 ZZZ3 CEP152 DSP GPRIN3 SACK1H TNRC6A GIGYF1 NDC80 CEP162 CSNK1D SUPT7L ZBTB9 CEP350 PTPN13 WDR83 IFT56 DAB2IP TNRC6C CCDC136 TXNDC9 STRN SANBR CUL4A IFT52 BICD1 PEF1 AMOT AZI2 BCOR DNAAF10 PLK1 HAUS2 MORC4 CHD8 APC ZNF703 TOP2B SPATA2 C19orf44 CCDC138 ISOC1 ZNF362 MIPOL1 DRC4 WWC1 CLSPN PPP6R1 DHX35 DNAAF2 SNX29 KDELR1 NPHP4 STRN4 ZNF516 TTC12 NOTCH2 ZNF318 GRIP1 RCOR3 AASDHPPT HAUS1 NME7 RASAL2 TFAP2A STIP1 KIAA1671 CEP131 CACYBP PCF11 CEP250 CEP170B SIX4 WRAP73 MCM3AP NUDCD2 MIB2 CEP57L1 RCOR1 DYNLL2 TTC4 IPO8 HOOK1 RB1 CDK5RAP2 MIOS CEP295 MYH10 RBM33 WASHC3 CEP55 IFT46 SMG7 NINL GPRASP2 KIAA0232 PUM1 CCDC112 CEP85 EFNB1 TRAF7 HAUS8 AKTIP DBT ST13 EIF4ENIF1 RALGAPB RBM6 TOGARAM1 CEP85L SASS6 NDEL1 ZNF536 TOM1L2 CSNK1E ZFHX4 CCDC22 AP2A2 CACTIN KAT7 HSPA2 CNTLN VPS54 ZHX1 WDR90 PCM1 SMTNL2 GSE1 POLR2A CEP120 CTNND1 MGA TTLL5 DGKH EPS15 HECTD1 BICD2 SIPA1L3 KATNB1 MARF1 AMOTL1 CETN3 SHCBP1 PPIH CIP2A PALLD TRIM37 CEP135 NCOR2 SDCCAG8 PLEKHG1 PJA2 BBS1 HIVEP1 EVI5 CNTROB CCDC57 ZNF281 CEP72 CEP128 CUL4B SHKBP1 CCDC18 SIPA1L1 MAP1S TEX9 SACK1B ACO2 NME1 LRIF1 ARID3A ZNF609 ARHGEF6 CEP95 LSM2 MIB1 ANXA11 TBC1D19 TXLNG CKAP2L E2F3 LMO7 MAD2L2 MFAP1 PTPN14 JMJD1C SATB2 MECOM CTNNB1 TRIM13 MYBL2 RASSF8 ADD2 NCKAP5L TFDP1 ICE2 BLZF1 CEP44 BEND3 SLMAP PM20D2 NUP98 DNMBP STON2 BBS2 MAP3K7 PRKAR1A ARHGAP35 CDC123 KIF7 HAUS3 AP2A1 TCHP PEG10 YEATS2 BAG6 TBC1D15 ZCCHC3 PRDX1 CCDC61 ANKRD26 NEURL4 CCDC174 ZFHX3 TRIM56 PHF14 SPAG5 CCDC77 NUP43 DEAF1 PDXDC1 CAMSAP2 PYCR1 NUF2 COMMD2 CDR2L AIP TAF6L STRIP2 TTC1 PROSER3 USP53 PRPF4 ATAT1 STIL AHI1 AP2M1 HSP90AB1 TXLNA SMPD4 KNSTRN ZHX3 HOOK3 FOXK2 ISCA1 KMT5B CEP43 PASK R3HDM2 KDM1A CUL3 EWSR1 KATNAL1 HELZ PPFIA1 MAP7 CEP78 BBS4 BRMS1L SPATA2L TAF9 N4BP1 NCOA2 TTLL1 CC2D1A RBM5 TTC8 TSC1 FTO CSPP1 TNIP1 TBL1XR1 LRRC49 MTCL1 ZMYM4 ARMC9 SEC24B USP9X WDR62 TJP1 ARID1B SELENOF MTUS1 BRCA2 ROBO1 TBCB NUP153 NEDD1 CAMSAP3 RNF216 PCNT CELF1 PRICKLE1 AMER1 QKI MIF PHLDB1 KAT14 MCC MED24 FKBP4 PDCD2L WDR33 SQSTM1 TAF6 ARID5B GPN1 TNPO2 BCORL1 CIC SLC39A10 EMSY MAP7D1 HERC2 DTNA CEP290 STK24 IFT54 LTV1 KIAA1217 NCKIPSD CPSF7 KDM2B MAP7D2 SIRT2 COG4 SECISBP2 WDCP SAV1 PUM3 KLHL8 ITSN1 DAPK3 TADA3 PHLDB2 RNF2 BAG4 TBKBP1 IFT20 TANC1 RBX1 GIT1 ZBTB10 CEP63 IFT57 TRIM36 FAM161A BAG5 MAGED1 RNF214 INTS14 NBR1 MOB4 FAM193A CFAP410 LATS2 DNAJA1 CAMSAP1 IRS4 TANK POC1B WASHC4 ZHX2 HSPBP1 BBS5 FCHO2 HAUS6 IQCB1 WASHC5 BBS9 GET4 DOT1L COMMD1 E2F4 TP53BP2 UXT MTCL2 PEX19 HAUS7 MPHOSPH9 POM121C KIRREL1 AGO1 WAC SPATA24 POC5 OBI1 PRRC2B
